Paper: PMC9880519 (part 1 of 9)
Gene lists read by software from the paper's tables and supplementary files (Rummagene). Names were converted to human gene symbols, whatever the organism studied; row order is not kept.

Column: PUL2-13-e12191-s003.xlsx-Sheet1-Associated_genes
Caption: their association with complicated COVID‐19 infection. The endophenotype‐associated genes can be found in File **S3**  Supporting information  Click here for additional data file
Genes (9): ACE ANKRD37 APOE CFTR F5 KRAS SECTM1 TNF WNT16

Column: PUL2-13-e12191-s003.xlsx-Sheet1-Unnamed_3
Caption: their association with complicated COVID‐19 infection. The endophenotype‐associated genes can be found in File **S3**  Supporting information  Click here for additional data file
Genes (10): F2 HEBP2 HRAS IL10 IL6 MBL2 MTHFR PTGIS STK24 TGFB1

Column: PUL2-13-e12191-s003.xlsx-Sheet1-Unnamed_4
Caption: their association with complicated COVID‐19 infection. The endophenotype‐associated genes can be found in File **S3**  Supporting information  Click here for additional data file
Genes (10): AK4 GPER1 GSN IL1B IL6 MTHFR NDUFS2 PNPLA3 PON1 VEGFA

Column: PUL2-13-e12191-s003.xlsx-Sheet1-Unnamed_5
Caption: their association with complicated COVID‐19 infection. The endophenotype‐associated genes can be found in File **S3**  Supporting information  Click here for additional data file
Genes (9): ARRDC3 IL10 NOS3 S100A9 SERPINE1 TMEM119 TNF TRPA1 VKORC1

Column: PUL2-13-e12191-s003.xlsx-Sheet1-Unnamed_6
Caption: their association with complicated COVID‐19 infection. The endophenotype‐associated genes can be found in File **S3**  Supporting information  Click here for additional data file
Genes (10): ACE CAPN2 CYP2C9 HFE IL1RN INHBA JAK2 MUCL1 MYC TLR4

Column: PUL2-13-e12191-s003.xlsx-Sheet1-Unnamed_7
Caption: their association with complicated COVID‐19 infection. The endophenotype‐associated genes can be found in File **S3**  Supporting information  Click here for additional data file
Genes (12): ABO CETP CYP2C9 FGB GJB2 IL10 IL1RN IL6 N4BP2L2 PYGL TLR4 VEGFA

Column: PUL2-13-e12191-s003.xlsx-Sheet1-Unnamed_8
Caption: their association with complicated COVID‐19 infection. The endophenotype‐associated genes can be found in File **S3**  Supporting information  Click here for additional data file
Genes (13): ABO CRP GADD45B HLA-DRB1 IL10 IL6 ITGAV MUC5B PRKCD SERPINC1 SERPINE1 SFTPB VKORC1

Column: PUL2-13-e12191-s003.xlsx-Sheet1-Unnamed_9
Caption: their association with complicated COVID‐19 infection. The endophenotype‐associated genes can be found in File **S3**  Supporting information  Click here for additional data file
Genes (13): ACE CDON CYP2C19 FCGR2A FER FOSL1 IL1A LPL MYLK PROC SERPINC1 SERPINE1 SLC2A1

Column: PUL2-13-e12191-s003.xlsx-Sheet1-Unnamed_10
Caption: their association with complicated COVID‐19 infection. The endophenotype‐associated genes can be found in File **S3**  Supporting information  Click here for additional data file
Genes (12): ACE F13A1 GPX3 IL4 ITGB3 LDLR LTA RASAL3 SMAD7 SPINK1 TLR2 TRIM38

Column: PUL2-13-e12191-s003.xlsx-Sheet1-Unnamed_11
Caption: their association with complicated COVID‐19 infection. The endophenotype‐associated genes can be found in File **S3**  Supporting information  Click here for additional data file
Genes (12): ADM APOB CCL22 FGB HAS2 HLA-DQB1 IL1B IL1RN LTA PROCR SERPINC1 SZT2

Column: PUL2-13-e12191-s003.xlsx-Sheet1-Unnamed_12
Caption: their association with complicated COVID‐19 infection. The endophenotype‐associated genes can be found in File **S3**  Supporting information  Click here for additional data file
Genes (13): ABCA1 ANGPT2 ANGPTL4 EGFR ETV4 F13A1 FCN1 FGG IL1B KLF4 MUC5B PROC TGFB1

Column: PUL2-13-e12191-s003.xlsx-Sheet1-Unnamed_13
Caption: their association with complicated COVID‐19 infection. The endophenotype‐associated genes can be found in File **S3**  Supporting information  Click here for additional data file
Genes (13): ACE AGT APOE CMKLR1 CYP1A1 CYP4F2 F11 FGB GLRX2 IL1B KAT2B TNF ZHX2

Column: PUL2-13-e12191-s003.xlsx-Sheet1-Unnamed_14
Caption: their association with complicated COVID‐19 infection. The endophenotype‐associated genes can be found in File **S3**  Supporting information  Click here for additional data file
Genes (13): BRK1 ERRFI1 F7 FGG GSTT1 KRAS LIPC MBL2 NELL1 NFE2L2 PROCR PTGS2 ZNF277

Column: PUL2-13-e12191-s003.xlsx-Sheet1-Unnamed_15
Caption: their association with complicated COVID‐19 infection. The endophenotype‐associated genes can be found in File **S3**  Supporting information  Click here for additional data file
Genes (12): ACE CRP DUSP6 ENDOG F13A1 IFNG IL6 ITGA2 JARID2 KLRG1 NOS3 PROC

Column: PUL2-13-e12191-s003.xlsx-Sheet1-Unnamed_16
Caption: their association with complicated COVID‐19 infection. The endophenotype‐associated genes can be found in File **S3**  Supporting information  Click here for additional data file
Genes (12): ABCB1 DIABLO F11 F8 GP6 LTB4R NOS3 ODAM PPARG SERPINA1 THBD ULBP1

Column: PUL2-13-e12191-s003.xlsx-Sheet1-Unnamed_17
Caption: their association with complicated COVID‐19 infection. The endophenotype‐associated genes can be found in File **S3**  Supporting information  Click here for additional data file
Genes (13): APOA5 APOE BMP6 CA3 CD14 COL4A1 DEFB121 IFNG IL6 JAK2 TERT TFPI TLR4

Column: PUL2-13-e12191-s003.xlsx-Sheet1-Unnamed_18
Caption: their association with complicated COVID‐19 infection. The endophenotype‐associated genes can be found in File **S3**  Supporting information  Click here for additional data file
Genes (13): AGT APOE BMP5 CCL19 CCR5 F12 GCH1 GSTM1 MTRR PI3 PRSS1 STX11 TFPI

Column: PUL2-13-e12191-s003.xlsx-Sheet1-Unnamed_19
Caption: their association with complicated COVID‐19 infection. The endophenotype‐associated genes can be found in File **S3**  Supporting information  Click here for additional data file
Genes (13): APOA1 BLNK CPB2 CRP GP1BA GSTT1 HLA-DRB1 NOS3 NPR3 SCGB1A1 STC2 TAT THBD

Column: PUL2-13-e12191-s003.xlsx-Sheet1-Unnamed_20
Caption: their association with complicated COVID‐19 infection. The endophenotype‐associated genes can be found in File **S3**  Supporting information  Click here for additional data file
Genes (12): APOE CACTIN ECD GDF15 ITGB3 MBL2 MYB P4HA1 PLA2G7 PON1 RTEL1 TLR4

Column: PUL2-13-e12191-s003.xlsx-Sheet1-Unnamed_21
Caption: their association with complicated COVID‐19 infection. The endophenotype‐associated genes can be found in File **S3**  Supporting information  Click here for additional data file
Genes (13): AGTR1 CALCA EFNB2 ITGB3 KIR2DL4 MSRB2 PLA2G1B SFTPB THBD TLR2 TNF XRCC1 ZNF704

Column: PUL2-13-e12191-s003.xlsx-Sheet1-Unnamed_22
Caption: their association with complicated COVID‐19 infection. The endophenotype‐associated genes can be found in File **S3**  Supporting information  Click here for additional data file
Genes (13): ADIPOR2 CFTR CYP4F2 FGA GSTP1 KCNA5 MMP16 MMP3 NOD2 OAS3 PROCR RGS7 TNFAIP3

Column: PUL2-13-e12191-s003.xlsx-Sheet1-Unnamed_23
Caption: their association with complicated COVID‐19 infection. The endophenotype‐associated genes can be found in File **S3**  Supporting information  Click here for additional data file
Genes (13): ABO ADIPOQ ALDOC CCL2 FGA GATA1 GSTM1 HSPA1B IKBKG PROZ TLR9 TNFSF14 TP53INP1

Column: PUL2-13-e12191-s003.xlsx-Sheet1-Unnamed_24
Caption: their association with complicated COVID‐19 infection. The endophenotype‐associated genes can be found in File **S3**  Supporting information  Click here for additional data file
Genes (13): ADIPOQ CBS GGT7 GLA GP1BA IL1RN MMP9 NOS3 PROC RERG SPAG4 TGFB1 VWF

Column: PUL2-13-e12191-s003.xlsx-Sheet1-Unnamed_25
Caption: their association with complicated COVID‐19 infection. The endophenotype‐associated genes can be found in File **S3**  Supporting information  Click here for additional data file
Genes (12): ACE CD36 ERRFI1 F7 FCN2 MCHR1 MMP3 MSRA PON1 SELP SERPINC1 SERPINE1

Column: PUL2-13-e12191-s003.xlsx-Sheet1-Unnamed_26
Caption: their association with complicated COVID‐19 infection. The endophenotype‐associated genes can be found in File **S3**  Supporting information  Click here for additional data file
Genes (13): ACE2 ANGPTL7 EGLN1 F12 FGG HLA-DRB1 IL10 KLRK1 MTHFR NACC1 NFKB1 PLAU VKORC1

Column: PUL2-13-e12191-s003.xlsx-Sheet1-Unnamed_27
Caption: their association with complicated COVID‐19 infection. The endophenotype‐associated genes can be found in File **S3**  Supporting information  Click here for additional data file
Genes (13): CETP EGFR F5 F8 FASLG GHRHR KLHL20 KLRC2 LANCL1 MTHFR P2RY12 SERPINE1 VWF

Column: PUL2-13-e12191-s003.xlsx-Sheet1-Unnamed_28
Caption: their association with complicated COVID‐19 infection. The endophenotype‐associated genes can be found in File **S3**  Supporting information  Click here for additional data file
Genes (13): CD300LD CRP CYP4V2 F8 FXN ICAM1 IL18 IL4 JAK2 KCNK3 PGM1 POLR3G TNF

Column: PUL2-13-e12191-s003.xlsx-Sheet1-Unnamed_29
Caption: their association with complicated COVID‐19 infection. The endophenotype‐associated genes can be found in File **S3**  Supporting information  Click here for additional data file
Genes (13): AGT AJUBA APOE CD14 CEP131 F7 FGA FYN MASP2 MEFV NAPRT PDGFRB TIA1

Column: PUL2-13-e12191-s003.xlsx-Sheet1-Unnamed_30
Caption: their association with complicated COVID‐19 infection. The endophenotype‐associated genes can be found in File **S3**  Supporting information  Click here for additional data file
Genes (13): CALR CCR5 CDK13 CRP CYP4F2 FOXP3 LCK MPV17 NLRP2 PCSK9 PLOD2 SERPINE1 STAB2

Column: PUL2-13-e12191-s003.xlsx-Sheet1-Unnamed_31
Caption: their association with complicated COVID‐19 infection. The endophenotype‐associated genes can be found in File **S3**  Supporting information  Click here for additional data file
Genes (13): ACE2 CD40 H2BC12 IL4R IL6 LTA MMP1 MYH10 NOS3 PCNA PROC PYDC1 VWF

Column: PUL2-13-e12191-s003.xlsx-Sheet1-Unnamed_32
Caption: their association with complicated COVID‐19 infection. The endophenotype‐associated genes can be found in File **S3**  Supporting information  Click here for additional data file
Genes (13): ABCB1 ACKR2 BAD FOXN1 FOXO3 FRAS1 GP6 ICAM1 IL1B MMUT NAT2 NOS3 TERT

Column: PUL2-13-e12191-s003.xlsx-Sheet1-Unnamed_33
Caption: their association with complicated COVID‐19 infection. The endophenotype‐associated genes can be found in File **S3**  Supporting information  Click here for additional data file
Genes (13): CAV1 COX8A CPB2 FGB HLA-B LTA MFNG MMP9 MPL PTBP1 SACK1D SELP TP53INP1

Column: PUL2-13-e12191-s003.xlsx-Sheet1-Unnamed_34
Caption: their association with complicated COVID‐19 infection. The endophenotype‐associated genes can be found in File **S3**  Supporting information  Click here for additional data file
Genes (13): CCL2 CYBA F7 HAO1 IL4 ITGA2 MIF PLAT RNASET2 SELP SMAD6 THPO VEGFA

Column: PUL2-13-e12191-s003.xlsx-Sheet1-Unnamed_35
Caption: their association with complicated COVID‐19 infection. The endophenotype‐associated genes can be found in File **S3**  Supporting information  Click here for additional data file
Genes (13): DDX3X ESR1 FGFR2 GSTM1 IL10 IL1A IRS1 PDGFB PROS1 SFTPA2 TFPI TLR6 ZNF335

Column: PUL2-13-e12191-s003.xlsx-Sheet1-Unnamed_36
Caption: their association with complicated COVID‐19 infection. The endophenotype‐associated genes can be found in File **S3**  Supporting information  Click here for additional data file
Genes (13): CCR5 ESR1 F12 HBA1 HLA-B IL17A KDM3A KIT KNG1 POPDC3 PPARA SDCBP TXLNA

Column: PUL2-13-e12191-s003.xlsx-Sheet1-Unnamed_37
Caption: their association with complicated COVID‐19 infection. The endophenotype‐associated genes can be found in File **S3**  Supporting information  Click here for additional data file
Genes (13): APOH F2 GP6 HGS HLA-C IL13 KLKB1 LYVE1 MUC16 PLAT SRSF1 TOLLIP TRPC6

Column: PUL2-13-e12191-s003.xlsx-Sheet1-Unnamed_38
Caption: their association with complicated COVID‐19 infection. The endophenotype‐associated genes can be found in File **S3**  Supporting information  Click here for additional data file
Genes (13): ALOX5AP AXL CCL5 CCN2 GRK5 KNG1 LTBR MSX2 MTHFR MYO1B SRSF5 TAF1 THBD

Column: PUL2-13-e12191-s003.xlsx-Sheet1-Unnamed_39
Caption: their association with complicated COVID‐19 infection. The endophenotype‐associated genes can be found in File **S3**  Supporting information  Click here for additional data file
Genes (13): ABCB1 ATG7 BNIP3 ENDOU IL6R ITGA2B JAK2 NFATC1 NOS3 SERPINE1 TNF TNFRSF6B VEGFA

Column: PUL2-13-e12191-s003.xlsx-Sheet1-Unnamed_40
Caption: their association with complicated COVID‐19 infection. The endophenotype‐associated genes can be found in File **S3**  Supporting information  Click here for additional data file
Genes (13): ABCB1 ADIPOR1 ANXA5 APOE CALR CCL2 HLA-DQB1 HMOX2 KLKB1 LTA MBL2 SLC39A5 TMEM45A

Column: PUL2-13-e12191-s003.xlsx-Sheet1-Unnamed_41
Caption: their association with complicated COVID‐19 infection. The endophenotype‐associated genes can be found in File **S3**  Supporting information  Click here for additional data file
Genes (13): ABCB1 AGT ATM EDN1 GP6 HLA-DRB1 IL2 KLKB1 P2RY12 PYGB SELE SYNPO TNFSF8

Column: PUL2-13-e12191-s003.xlsx-Sheet1-Unnamed_42
Caption: their association with complicated COVID‐19 infection. The endophenotype‐associated genes can be found in File **S3**  Supporting information  Click here for additional data file
Genes (13): BAG5 CCL5 CD70 CPB2 F11 GAN GLCE ITGAM MTRR NFKB1 PON2 SOD2 VDR

Column: PUL2-13-e12191-s003.xlsx-Sheet1-Unnamed_43
Caption: their association with complicated COVID‐19 infection. The endophenotype‐associated genes can be found in File **S3**  Supporting information  Click here for additional data file
Genes (12): ADRB2 APOA4 CCL2 CCNA2 CD226 FER IL1RN NFKB1 NFKBIA SELE SKIL TGFBR2

Column: PUL2-13-e12191-s003.xlsx-Sheet1-Unnamed_44
Caption: their association with complicated COVID‐19 infection. The endophenotype‐associated genes can be found in File **S3**  Supporting information  Click here for additional data file
Genes (13): ADRB2 AGTR1 AMBRA1 CRP CTLA4 FAM117B GGCX IFITM3 ITGB3 NPY5R NQO1 PLAT SELE

Column: PUL2-13-e12191-s003.xlsx-Sheet1-Unnamed_45
Caption: their association with complicated COVID‐19 infection. The endophenotype‐associated genes can be found in File **S3**  Supporting information  Click here for additional data file
Genes (13): ACLY AGTR1 AREG CETP CYP4V2 EFNA1 FTO GSTT1 MMP9 PROS1 S1PR3 VDR VEGFA

Column: PUL2-13-e12191-s003.xlsx-Sheet1-Unnamed_46
Caption: their association with complicated COVID‐19 infection. The endophenotype‐associated genes can be found in File **S3**  Supporting information  Click here for additional data file
Genes (13): EGF ENG F5 HLA-A IL1B ITGA2 MED31 MIF PTGS2 PYCR1 RSAD2 SELPLG TNS1

Column: PUL2-13-e12191-s003.xlsx-Sheet1-Unnamed_47
Caption: their association with complicated COVID‐19 infection. The endophenotype‐associated genes can be found in File **S3**  Supporting information  Click here for additional data file
Genes (13): AHR CYP2C9 HLA-B IL10 IL23R LTC4S MEFV MPO NEIL1 RUNX1 TAB1 XRCC3 ZMYND8

Column: PUL2-13-e12191-s003.xlsx-Sheet1-Unnamed_48
Caption: their association with complicated COVID‐19 infection. The endophenotype‐associated genes can be found in File **S3**  Supporting information  Click here for additional data file
Genes (13): ABO CAV1 CNOT6L EPAS1 F5 FTO HERC1 IL6 MGST1 MTRR NFATC2 SOD1 TCF7L2

Column: PUL2-13-e12191-s003.xlsx-Sheet1-Unnamed_49
Caption: their association with complicated COVID‐19 infection. The endophenotype‐associated genes can be found in File **S3**  Supporting information  Click here for additional data file
Genes (13): ADAMTS13 CYP3A5 F5 FBXO32 FGF21 GSR IL1A LPA PON1 RC3H1 TGFB1 TLR6 TP53

Column: PUL2-13-e12191-s003.xlsx-Sheet1-Unnamed_50
Caption: their association with complicated COVID‐19 infection. The endophenotype‐associated genes can be found in File **S3**  Supporting information  Click here for additional data file
Genes (13): AGT APOE CD3E CTSH FAAH FABP1 GSTM1 GSTT1 HLA-DQB1 IL1A LRP1 PPP1R13L PROCR

Column: PUL2-13-e12191-s003.xlsx-Sheet1-Unnamed_51
Caption: their association with complicated COVID‐19 infection. The endophenotype‐associated genes can be found in File **S3**  Supporting information  Click here for additional data file
Genes (13): BTG1 CD8B CX3CR1 EGFR F2R GGCX JMJD1C KRAS LPA MTR NFATC2 PYCR2 TNFRSF1A

Column: PUL2-13-e12191-s003.xlsx-Sheet1-Unnamed_52
Caption: their association with complicated COVID‐19 infection. The endophenotype‐associated genes can be found in File **S3**  Supporting information  Click here for additional data file
Genes (13): BIRC6 CYP11B2 ESR1 F11 FER IL18 MMP3 NCF2 NDUFA12 PARN PROZ RLF SELE

Column: PUL2-13-e12191-s003.xlsx-Sheet1-Unnamed_53
Caption: their association with complicated COVID‐19 infection. The endophenotype‐associated genes can be found in File **S3**  Supporting information  Click here for additional data file
Genes (13): CCR5 CHST7 CXCR6 FAS IFT74 IL12B IL18BP LTA MMP2 SAA1 SERPINA10 TARDBP VEGFA

Column: PUL2-13-e12191-s003.xlsx-Sheet1-Unnamed_54
Caption: their association with complicated COVID‐19 infection. The endophenotype‐associated genes can be found in File **S3**  Supporting information  Click here for additional data file
Genes (13): AGTR1 BMPR2 CXCL10 FCGR2C HLA-A HLA-B IL9R NAMPT OLR1 PROS1 PTPRB SCARA5 SNCA

Column: PUL2-13-e12191-s003.xlsx-Sheet1-Unnamed_55
Caption: their association with complicated COVID‐19 infection. The endophenotype‐associated genes can be found in File **S3**  Supporting information  Click here for additional data file
Genes (13): ADRB2 APOB CLEC4M GSTP1 HLA-DPB1 IGFBP4 IRF5 PROCR PSIP1 SHMT2 TAF1 TGFB1 TNIP1

Column: PUL2-13-e12191-s003.xlsx-Sheet1-Unnamed_56
Caption: their association with complicated COVID‐19 infection. The endophenotype‐associated genes can be found in File **S3**  Supporting information  Click here for additional data file
Genes (13): APOA4 CELF2 ESR1 FTO IL18 INSM1 MAPT MMP12 MTSS1 STXBP5 TLR3 TLR9 TNF

Column: PUL2-13-e12191-s003.xlsx-Sheet1-Unnamed_57
Caption: their association with complicated COVID‐19 infection. The endophenotype‐associated genes can be found in File **S3**  Supporting information  Click here for additional data file
Genes (13): APOB CBS CDKN1A CFTR FPR1 MMP1 MMP9 MPL NDUFS4 PPARG RGS14 TGFB2 TNFRSF1B

Column: PUL2-13-e12191-s003.xlsx-Sheet1-Unnamed_58
Caption: their association with complicated COVID‐19 infection. The endophenotype‐associated genes can be found in File **S3**  Supporting information  Click here for additional data file
Genes (12): CD4 FGB IL15 IL4 INS NCOA7 NUAK1 PTGS2 TC2N U2AF2 VEGFA WDHD1

Column: PUL2-13-e12191-s003.xlsx-Sheet1-Unnamed_59
Caption: their association with complicated COVID‐19 infection. The endophenotype‐associated genes can be found in File **S3**  Supporting information  Click here for additional data file
Genes (13): APOB CD86 CYP3A4 DAB2IP IL17F KRAS LPO LTK SCARB1 SPRYD4 STAT4 TIRAP XCL1

Column: PUL2-13-e12191-s003.xlsx-Sheet1-Unnamed_60
Caption: their association with complicated COVID‐19 infection. The endophenotype‐associated genes can be found in File **S3**  Supporting information  Click here for additional data file
Genes (12): CELA1 CSF2 IL1RN IL38 IL4 ITPR1 KLF2 NOS2 SELP SFTPC TF VDR

Column: PUL2-13-e12191-s003.xlsx-Sheet1-Unnamed_61
Caption: their association with complicated COVID‐19 infection. The endophenotype‐associated genes can be found in File **S3**  Supporting information  Click here for additional data file
Genes (13): ATP11A CD14 CDC14A CLEC7A GNB3 HLA-C HSD17B2 LPA LTA PRDX2 SELE TP53 XKR3

Column: PUL2-13-e12191-s003.xlsx-Sheet1-Unnamed_62
Caption: their association with complicated COVID‐19 infection. The endophenotype‐associated genes can be found in File **S3**  Supporting information  Click here for additional data file
Genes (13): ABCB1 C1QBP CALU CYP1A1 DAPK1 F9 GSTP1 MMP9 NFE2L2 RAI14 SELP SHC1 SLC19A2

Column: PUL2-13-e12191-s003.xlsx-Sheet1-Unnamed_63
Caption: their association with complicated COVID‐19 infection. The endophenotype‐associated genes can be found in File **S3**  Supporting information  Click here for additional data file
Genes (13): CCR2 GLA GSTM1 MMP3 NOD1 PECAM1 PTGS2 PTPN6 SEMA3C SERPINA1 STAU1 TNFRSF1B ZNF292

Column: PUL2-13-e12191-s003.xlsx-Sheet1-Unnamed_64
Caption: their association with complicated COVID‐19 infection. The endophenotype‐associated genes can be found in File **S3**  Supporting information  Click here for additional data file
Genes (13): ACVRL1 AKR1C3 CPLX2 CYP3A5 EDEM2 GSTP1 ITGA2 KRAS PPARG SFTPC TP53 TSC2 ZFPM2

Column: PUL2-13-e12191-s003.xlsx-Sheet1-Unnamed_65
Caption: their association with complicated COVID‐19 infection. The endophenotype‐associated genes can be found in File **S3**  Supporting information  Click here for additional data file
Genes (12): ADRB2 AGTR1 ALDH1A1 BCL2 CITED1 CYP3A5 GSTT1 IL13 KLK8 MTMR12 SELP SLC29A1

Column: PUL2-13-e12191-s003.xlsx-Sheet1-Unnamed_66
Caption: their association with complicated COVID‐19 infection. The endophenotype‐associated genes can be found in File **S3**  Supporting information  Click here for additional data file
Genes (13): ABCA1 ABCA3 CD300LB F7 HABP2 HMOX1 IL6 INS MTRR NLRP3 PLK3 PXN TNFSF18

Column: PUL2-13-e12191-s003.xlsx-Sheet1-Unnamed_67
Caption: their association with complicated COVID‐19 infection. The endophenotype‐associated genes can be found in File **S3**  Supporting information  Click here for additional data file
Genes (13): ADRB2 ARL6IP5 CHI3L1 CRP CTLA4 DNMBP FABP2 HSPA2 ICAM1 IL1R1 IRAK3 RTN4 SERPINA10

Column: PUL2-13-e12191-s003.xlsx-Sheet1-Unnamed_68
Caption: their association with complicated COVID‐19 infection. The endophenotype‐associated genes can be found in File **S3**  Supporting information  Click here for additional data file
Genes (13): A2M CPB2 CYP11B2 IL1R1 IL2 MAP1LC3A MPL NME7 PPARA PPP3R1 RGCC SOX15 STAB2

Column: PUL2-13-e12191-s003.xlsx-Sheet1-Unnamed_69
Caption: their association with complicated COVID‐19 infection. The endophenotype‐associated genes can be found in File **S3**  Supporting information  Click here for additional data file
Genes (13): CDKN2A CFH DEFB1 ESR2 F3 FGFR3 ICAM1 ITGB3 LPL PTBP1 RAB33A RWDD1 SLC2A3

Column: PUL2-13-e12191-s003.xlsx-Sheet1-Unnamed_70
Caption: their association with complicated COVID‐19 infection. The endophenotype‐associated genes can be found in File **S3**  Supporting information  Click here for additional data file
Genes (13): AGER CINP FLT1 HFE HMOX1 ICAM1 IL1B IL2RG LDLR PDK1 POPDC3 PTPN22 TXNIP

Column: PUL2-13-e12191-s003.xlsx-Sheet1-Unnamed_71
Caption: their association with complicated COVID‐19 infection. The endophenotype‐associated genes can be found in File **S3**  Supporting information  Click here for additional data file
Genes (13): ADA APOH ATP11A CCR5 F2 GCKR HP HSPA8 LDLR MBL2 PROS1 TCF7L2 TLR1

Column: PUL2-13-e12191-s003.xlsx-Sheet1-Unnamed_72
Caption: their association with complicated COVID‐19 infection. The endophenotype‐associated genes can be found in File **S3**  Supporting information  Click here for additional data file
Genes (12): CALD1 F5 GRK5 HLA-DRB1 HSPA1A LGALS3 MAP3K1 NPL PTGS1 STYK1 TYMS VWF

Column: PUL2-13-e12191-s003.xlsx-Sheet1-Unnamed_73
Caption: their association with complicated COVID‐19 infection. The endophenotype‐associated genes can be found in File **S3**  Supporting information  Click here for additional data file
Genes (13): ALDH2 COX8A CXCL12 IL1R2 IRS1 KALRN MED1 MTHFR RPAIN SOD2 STAR TAF1 TNFRSF10D

Column: PUL2-13-e12191-s003.xlsx-Sheet1-Unnamed_74
Caption: their association with complicated COVID‐19 infection. The endophenotype‐associated genes can be found in File **S3**  Supporting information  Click here for additional data file
Genes (13): ABO ADIPOQ CD14 CYP4X1 EPHA2 ERCC1 IL4R MYD88 OASL P2RY12 PAWR RUNX3 VAMP8

Column: PUL2-13-e12191-s003.xlsx-Sheet1-Unnamed_75
Caption: their association with complicated COVID‐19 infection. The endophenotype‐associated genes can be found in File **S3**  Supporting information  Click here for additional data file
Genes (13): CETP COG2 CXCL12 ESR1 FAS GDF15 HLA-DRB1 IDH1 IL13 NARF PROM1 SERPINB4 ZNF335

Column: PUL2-13-e12191-s003.xlsx-Sheet1-Unnamed_76
Caption: their association with complicated COVID‐19 infection. The endophenotype‐associated genes can be found in File **S3**  Supporting information  Click here for additional data file
Genes (13): A4GNT AKIRIN2 AQP5 CCR2 CR1 EGFR F13B HMOX1 INSR NFKBIA OXSR1 PDE4D RGS7

Column: PUL2-13-e12191-s003.xlsx-Sheet1-Unnamed_77
Caption: their association with complicated COVID‐19 infection. The endophenotype‐associated genes can be found in File **S3**  Supporting information  Click here for additional data file
Genes (13): AVPR2 CYP2E1 CYP3A4 CYP4V2 FNDC3B IL13 IL4 ITLN1 MPO PPARD TGFB1 TLR2 TXNRD2

Column: PUL2-13-e12191-s003.xlsx-Sheet1-Unnamed_78
Caption: their association with complicated COVID‐19 infection. The endophenotype‐associated genes can be found in File **S3**  Supporting information  Click here for additional data file
Genes (13): ACE2 C4BPB DEFB1 FGB HFE HLA-DQA1 HP IFNA8 MTR PDXK PLA2G7 RASA4 SMAD9

Column: PUL2-13-e12191-s003.xlsx-Sheet1-Unnamed_79
Caption: their association with complicated COVID‐19 infection. The endophenotype‐associated genes can be found in File **S3**  Supporting information  Click here for additional data file
Genes (12): AVP CCNY COL1A1 CYBA CYP1B1 GJB3 IL1A IL5RA LEPR PSMD8 RGCC TNFSF4

Column: PUL2-13-e12191-s003.xlsx-Sheet1-Unnamed_80
Caption: their association with complicated COVID‐19 infection. The endophenotype‐associated genes can be found in File **S3**  Supporting information  Click here for additional data file
Genes (13): AGTR1 ALPL ANXA5 CTRC CYP2C19 FGA HIF1A IFNAR2 IGF1 IL13 INS RPS6KA2 VWF

Column: PUL2-13-e12191-s003.xlsx-Sheet1-Unnamed_81
Caption: their association with complicated COVID‐19 infection. The endophenotype‐associated genes can be found in File **S3**  Supporting information  Click here for additional data file
Genes (13): ANTXR1 BAK1 EPCAM F9 FCGR2A GP1BA HABP2 ITPA MIF P2RX7 RPGRIP1 THBD VDR

Column: PUL2-13-e12191-s003.xlsx-Sheet1-Unnamed_82
Caption: their association with complicated COVID‐19 infection. The endophenotype‐associated genes can be found in File **S3**  Supporting information  Click here for additional data file
Genes (13): ANXA5 BDNF CTNNB1 EPO FCGR2A GPX3 HTRA2 LHX9 MMP7 MSH2 MUC1 STAT3 THBD

Column: PUL2-13-e12191-s003.xlsx-Sheet1-Unnamed_83
Caption: their association with complicated COVID‐19 infection. The endophenotype‐associated genes can be found in File **S3**  Supporting information  Click here for additional data file
Genes (13): ADAMTS13 ALOX15 BOK CYP27C1 HNF1A IL17A IL1B MMP12 MXI1 NME2 OLFM4 PPP3CB TBXA2R

Column: PUL2-13-e12191-s003.xlsx-Sheet1-Unnamed_84
Caption: their association with complicated COVID‐19 infection. The endophenotype‐associated genes can be found in File **S3**  Supporting information  Click here for additional data file
Genes (13): CXCL8 E2F1 GP1BA LDLR MPO PECAM1 PNPLA3 SELPLG SIRT1 SMARCAD1 SYTL2 WIPF2 XDH
